Source: Rummagene, which extracts columns of genes from supplementary tables. Genes are given as human symbols even where the study used another organism, and not in the table's order.

Genes (10): FGA, FGB, FGG, FLNC, ITIH4, MYH1, MYH4, MYL1, TAB1, TTN
Column: PRP2-11-e01153.nxml--Proteins
Caption: upstream regulator involved in the inhibition of several differentially regulated proteins including FLNC, GAPDH, MYH**4**  Upstream regulators analysisESR2TP53STAT5BTAZNFE2L2SMTNL1

Genes (5): ESR2, NFE2L2, SMTNL1, STAT5B, TP53
Column: PRP2-11-e01153.nxml--Upstream_regulator
Caption: upstream regulator involved in the inhibition of several differentially regulated proteins including FLNC, GAPDH, MYH**4**  Upstream regulators analysisESR2TP53STAT5BTAZNFE2L2SMTNL1

Paper: PMC10634236
